Gene lists read by software from the paper's tables and supplementary files (Rummagene). Names were converted to human gene symbols, whatever the organism studied; row order is not kept.

Genes (585): ABHD14B ABITRAM ABLIM1 ABLIM3 ACAT2 ACOX2 ACTA2 ADAM12 ADARB1 ADGRA2 AFAP1L1 AGA AGO2 AGPAT5 AKR1B10 AKR1C1 ALDH3B1 ALG13 AMN1 AMOTL1 AMTN ANKRD10 ANLN ANO1 ANXA5 AOX1 AP1AR AP1S2 APCDD1L APLP1 APP APPL1 ARHGAP11A ARHGEF10 ARMC9 ASF1B ASH2L ASPM ATAD2 ATF7IP ATG4A ATOSA ATOSB ATP10D ATP6V0E1 ATP8B1 AURKB B3GNT7 B4GALNT1 BAG1 BBC3 BBS2 BEX1 BICC1 BIN3 BIRC5 BLM BLZF1 BMP2 BMP8B BNIP1 BOD1L1 BORCS7 BRI3BP BTN3A2 BUB1B C1RL C1orf122 C1orf198 C1orf21 CAAP1 CABLES2 CARD6 CARHSP1 CASP4 CBR3 CBX2 CCDC181 CCDC34 CCL3 CCN2 CCNA2 CCNB1 CCNE2 CCNF CCNG1 CD163L1 CD68 CDC25A CDC37L1 CDC45 CDC6 CDCA2 CDCA4 CDCA5 CDCA7 CDH11 CDK1 CDK16 CELF2 CELSR2 CENPE CENPF CENPI CENPK CENPO CENPQ CENPW CEP55 CEP78 CERS6 CFH CHAF1A CHST1 CHTF18 CITED2 CLCN3 CLK4 CLSPN CNN3 COA5 COBL COL13A1 COL6A1 COPS7A COQ10A COQ9 CPA4 CPEB4 CREBRF CRIPT CRISPLD2 CRYAB CSAG1 CSE1L CSPG4 CSRP2 CST7 CTH CTNNB1 CTNNBIP1 CTPS1 CTSO CTSS CXCL1 CXCL8 CYB5R2 CYBRD1 CYLD CYP1A1 CYP26B1 CYSTM1 DBNDD1 DCK DDHD2 DDIT3 DEPDC1B DHCR7 DHFR DHRS2 DLC1 DLGAP5 DMAC1 DMRTA1 DNAJA2 DNAJC12 DPCD DPYSL2 DSEL DTL DUSP1 DYNC2I2 E2F8 EDA2R EFHC1 EGR1 EGR2 EIF1AX ELAPOR2 ELOA EMP2 ENOX2 ENPP2 ERCC6L ERMP1 ESCO2 ESPL1 ETFDH EXO1 F3 FABP7 FADS2 FAF2 FAIM FAM111B FAM133A FAM149B1 FAM229B FAM8A1 FANCA FANCI FAP FBN2 FBXL16 FBXO3 FBXO5 FBXW11 FBXW7 FDFT1 FDPS FEN1 FERMT1 FEZ1 FGF13 FLVCR1 FMN2 FST GABARAPL1 GABPB1 GADD45A GALK2 GAS1 GASK1B GBA1 GCC2 GDF15 GFRA1 GINS2 GINS4 GJA1 GLI2 GLO1 GLRB GMPR GNG4 GPD2 GPR161 GPRC5C GREB1 GTSE1 H1-2 H2AC6 H2BC12 H2BC21 H2BC5 HADH HAT1 HDDC3 HECW2 HELLS HERPUD1 HIGD2A HLA-B HLA-C HLA-DOA HLA-F HMG20B HMGB1 HMGB3 HMGCR HMGCS1 HNMT HNRNPA3 HNRNPD HRAS HRH1 HTN3 HYDIN HYI IDH2 IDS IER3 IFI30 IFI6 IGDCC4 IL13RA1 IL31RA IL7R ILF3 IMPA2 INAVA ITFG1 KBTBD6 KCTD15 KDM1B KIAA1671 KIF11 KIF15 KIF20A KIF23 KIF2A KIF2C KIF5C KMO KNL1 KRT7 L1CAM LAMC2 LARGE1 LBR LDLR LGALS3 LHX1 LIMA1 LIPT1 LMNB1 LMNB2 LONRF1 LPXN LRIG1 LRP8 LUM LURAP1L LY96 LYPLAL1 LYSET MAD1L1 MAF MAGEA10 MAMLD1 MAP1LC3B MAP2 MAP3K2 MCAM MCFD2 MCM10 MCM2 MCM7 MCRIP2 MDM2 MEGF6 MEX3D MGST1 MKI67 MLKL MMP2 MR1 MSH6 MSRA MT1X MTCL1 MVP MYBL2 MYC MYEOV MYH10 MYO5B MYPN NABP1 NASP NCAPG NCAPH2 NDC80 NDRG1 NDUFB5 NES NET1 NFAT5 NFE2L3 NFIB NHP2 NID1 NLN NNMT NOP16 NOTCH1 NR4A2 NRP2 NSD2 NSD3 NT5DC2 NTAQ1 NTN4 NTNG1 NUPR1 NUSAP1 OBSL1 OIP5 ORC1 PAFAH1B3 PAICS PAPPA PARD6G PASK PBK PCBP4 PCDH1 PCDH9 PCDHB5 PCLO PCYOX1L PDE1C PDK1 PFKFB4 PGPEP1 PHF10 PHF19 PHF2 PIGF PIMREG PITPNM2 PKN3 PLAT PLCB1 PLEKHB2 PLK4 PLXND1 PNPLA3 PNRC1 POC1A PODXL POGLUT3 POLA2 POLE2 POLG2 POLQ POLR1B PPP1R10 PPP1R26 PRC1 PREPL PRKCD PRKCH PROS1 PRPF40A PRPS2 PRR11 PRR4 PSMC3 PTK7 PTPRH PTPRN2 PTPRR PXDN PYROXD1 RAB15 RAB17 RAB27B RFC5 RFLNB RGL1 RGL2 RGS7 RHOBTB3 RIF1 RNASEH2A RNF157 RNF44 RPL37A RPP40 RRM1 RRM2 RRM2B RSPRY1 SACK1D SAT1 SCD SDC3 SDK1 SEMA3A SERPINB1 SERPINB7 SERPINE1 SETDB2 SFR1 SFRP1 SH3BGR SHROOM2 SHROOM4 SIRPA SKA1 SKA3 SKIC2 SLAMF7 SLC12A7 SLC14A1 SLC16A3 SLC16A4 SLC25A37 SLC26A6 SLC2A10 SLC35B3 SLC35F5 SLC50A1 SMC2 SMC4 SMIM14 SNAP25 SNAPC5 SORBS3 SORL1 SOX10 SOX2 SOX4 SP100 SPC24 SPC25 SPCS3 SPIN3 SPINK1 SQLE SQSTM1 SREBF2 SRGN SRSF2 SSR1 ST6GAL1 ST6GALNAC2 STC2 STIL STIP1 STMN1 STMN3 SUGCT SUMF1 SUSD5 SYNE2 SYNPO TACC1 TAF13 TAP2 TAPBPL TBC1D5 TCEAL7 TEP1 TF TFPI TGDS TGFB1I1 TM2D1 TMEM127 TMEM171 TMEM184C TMEM45A TMEM68 TMEM97 TMEM98 TMPO TNFAIP3 TNFRSF11B TOP2A TPCN1 TPM1 TPMT TPP1 TRIM22 TRIM38 TRIM41 TRIP13 TRMT13 TSPAN11 TSPAN12 TSPAN31 TTK TUB TUBA1A TUBB2B TXNIP TYMS UBE2C UBL3 UCN2 UHRF1 UIMC1 UQCC1 UQCRC1 USP38 VDR VRK1 WBP1L WDR26 WDR76 WEE1 WSB1 WTIP XKR3 YBEY ZKSCAN1 ZMAT3 ZNF226 ZNF23 ZNF362 ZNF395 ZNF44 ZNF789
Column: 12883_2014_207_MOESM5_ESM.xlsx-工作表2-Unnamed_3

Genes (54): ALG13 ARHGAP11A ASF1B ATAD2 BEX1 CCNF CD163L1 CDCA2 COL6A1 DEPDC1B DHCR7 DNAJC12 FAIM GGT1 GPD2 H1-2 H2AC18 HELLS HMGCR IL13RA1 KIF20A LBR LRIG1 LRIG3 LRP8 LY96 LYPLAL1 MCM2 MCM7 MKI67 MLKL NDC80 NFE2L3 NSD3 NT5DC2 NTNG1 PCDHB5 ROPN1B RPL37A RRM2 SACK1D SCD SIRPA SLC12A7 SLC26A6 SNAPC5 ST6GAL1 SYNE2 TAP2 TMPO TPCN1 TSPAN12 TTK ZNF226
Column: 12883_2014_207_MOESM5_ESM.xlsx-工作表1-Unnamed_1

Genes (9): BMP2 BMP4 CDKN3 CHEK1 GAPDH MDM2 MKI67 PTCH1 SOX4
Column: 12883_2014_207_MOESM1_ESM.xlsx-工作表1-gene

Paper: PMC4233052
